Paper: PMC4534800
Gene lists read by software from the paper's tables and supplementary files (Rummagene). Names were converted to human gene symbols, whatever the organism studied; row order is not kept.

Column: srep12922.nxml--Transcript
Caption: uncover the transcriptional profiles of each of the TLR present in primary human keratinocytes (**Table 1**)  TLR expression profile in primary keratinocytesBeta-2-microglobulinTLR1TLR2TLR3TLR4TLR5TLR6TLR7TLR8TLR9TLR10
Genes (10): TLR1 TLR10 TLR2 TLR3 TLR4 TLR5 TLR6 TLR7 TLR8 TLR9
